Gene lists read by software from the paper's tables and supplementary files (Rummagene). Names were converted to human gene symbols, whatever the organism studied; row order is not kept.

Genes (52): ADAMTS1, ADGRL4, AMOTL2, ARHGAP29, ARL4C, B3GALNT1, BDKRB1, BDNF, CADM1, CCL2, CDCP1, CDIP1, CNN3, COPG2, CRIM1, CXCL3, CXCL6, CYP1B1, DAB2, DEPTOR, DPYSL4, DRAM1, DZIP1, EFEMP1, ELOVL6, EPAS1, EXT1, FAT1, FHL2, FKBP11, FLNC, GREM1, HAS2, IGFBP4, IL1RAP, IL26, IL6, INHBA, ITM2C, JAG1, KCND2, KRT86, LAMA4, LIF, LIMA1, MAGED4, MAP2K3, MARCKS, MARCKSL1, MCTP2, P3H2, PALM2AKAP2
Column: cam40003-0796.pdf-13-Order_on_heat_map

Genes (58): MEST, MYOF, NAV3, NEK7, NFASC, NMT2, NR4A2, NREP, NT5E, ODC1, PAMR1, PDE1C, PENK, PFKP, PFN2, PLAGL1, PLAU, PTGS2, PTPRF, QSOX1, RCAN1, RGS20, RGS4, RPS6KA2, RRAS2, SALL2, SCG5, SCRN1, SEL1L3, SGCE, SHROOM2, SLC25A4, SLC4A4, SMAD3, SMURF2, SOCS2, SOCS5, SPINT2, SRGN, STAT4, STC1, STK17A, SYNJ2, TF, TFPI2, TFRC, THY1, TM4SF1, TNFRSF11B, TPM1, TPM2, TXNRD1, UCHL1, UGCG, VCAN, VGLL3, VLDLR, WNT5A
Column: cam40003-0796.pdf-13-Order_on_heat_map_1

Paper: PMC4303148
